Paper: PMC5087926
Source: Rummagene, which extracts columns of genes from supplementary tables. Genes are given as human symbols even where the study used another organism, and not in the table's order.

Column: gnl-10-881.nxml--Channel
Caption: intestine. The function of K+ channels expressed in GI epithelial cells is described in **Table 1**  Functional Expression of K+ Channels in Gastrointestinal Epithelial CellsCa2+-activated K+ channelKCNN4Inwardly rectifying K+ channelKCNJ2KCNJ8KCNJ10KCNJ11KCNJ13KCNJ15Voltage-gated K+ channelKCNA4KCNH2KCNQ1
Genes (10): KCNJ11, KCNA4, KCNJ10, KCNJ8, KCNN4, KCNH2, KCNJ2, KCNQ1, KCNJ15, KCNJ13
